Paper: PMC9452542
Source: Rummagene, which extracts columns of genes from supplementary tables. Genes are given as human symbols even where the study used another organism, and not in the table's order.

Column: 41420_2022_1173_MOESM2_ESM.docx-0-Target
Caption: (15 s) and 60 °C (30 s). All primers used are illustrated in Table **S1**  Table S1
Genes (6): HMGB1 TCEAL1 ALOX15 FTH1 GAPDH FTL
